Gene lists read by software from the paper's tables and supplementary files (Rummagene). Names were converted to human gene symbols, whatever the organism studied; row order is not kept.

Genes (16): ABCC9, AQP9, BMAL2, CLDN1, EPB41L4B, GAPDH, IRAK3, LIPG, PCDH17, PDPN, PLAU, PPARGC1A, SERPINE1, SLC6A14, SRD5A3, ZNF611
Column: jir-14-7431.nxml--Genes
Caption: Total RNA was isolated from tissues by Trizol reagent (Cat# 15596-0**2**)  mRNA Primer Sequences for RT-PCRABCC9AQP9ARNTL2CLDN1EPB41L4BIRAK3LIPGPCDH17PDPNPLAUPPARGC1ASERPINE1SLC6A14SRD5A3ZNF611GAPDH

Paper: PMC8722688
